Source: Rummagene, which extracts columns of genes from supplementary tables. Genes are given as human symbols even where the study used another organism, and not in the table's order.

Genes (10): C12orf57 C2 C3 C4A C5 C6 C7 C9 PLAC8 SUPT20H
Column: 41598_2025_Article_93389.nxml-Table_2-Codes; 41598_2025_Article_93389.nxml-Table_6-Unnamed_0; 41598_2025_Article_93389.nxml-Table_7-Unnamed_0

Paper: PMC11928690
